Paper: PMC8548643
Source: Rummagene, which extracts columns of genes from supplementary tables. Genes are given as human symbols even where the study used another organism, and not in the table's order.

Column: fgene-12-698284.nxml--ID
Caption: of MAP1LC3C. The risk score for each patient was calculated according to this equation (**Table 2**)  Six survival-related autophagy-related gene in the signature associated with overall survival in the TCGA-training setHRBAG1PTK6EEF2PEA15ITGA6MAP1LC3C
Genes (7): PEA15 PTK6 MAP1LC3C ITGA6 BAG1 EEF2 HR
